Paper: PMC2904735
Gene lists read by software from the paper's tables and supplementary files (Rummagene). Names were converted to human gene symbols, whatever the organism studied; row order is not kept.

Column: 1752-0509-4-84-S2.XLS-siRNAs_that_stimulate_pigment-Gene
Caption: siRNAs have some impact on pigment production (Z-score < -1 or >1) (Additional File **2**)  Additional file 2Table S1: siRNAs from our genome wide siRNA screen with Z-score < -1 or > 1  Click here for file
Genes (1560): RAB17, GALT, SI, DLG1, CPEB4, RNF152, DCLRE1B, PBOV1, RABGAP1, DGKD, CHD4, TNFRSF8, OR1Q1, EPHA2, ZNF618, NCS1, NBEA, DZIP3, CDAN1, MAP2K6, HLA-DQB2, BCL9L, SPIB, PTGR3, SNX13, IDH3G, FOXE3, FST, UBE3C, CDK5RAP2, ZNF280C, CHD9, DYRK3, ALG6, OR5L2, MTF1, SUCLA2, INSL3, CDY1, ARHGAP11A, KCNQ4, CRYGB, DNAJC7, KDM1B, RPP14, OR2H1, CRYM, MTOR, ABCC5, ZDHHC22, ST8SIA1, NLRP12, ZNF207, SPACA4, KLK10, VPREB1, EEF2K, RASA1, RAPGEF6, DTYMK, HSPA1B, GCK, SAE1, MYO15A, ABHD4, DHRS4L2, RNF4, CSPG4, CFL2, H2BC3, OXCT2, SLC4A4, FGFR1, ACSL3, SHANK2, OLAH, RASSF4, TECPR2, NR3C2, BTBD1, VSTM1, SLC12A3, HTR3B, HCK, HYOU1, BCL6B, PIAS4, HIPK2, BUB1B, COQ8B, IL7R, KCNK1, MAFF, ERCC2, LRRC3B, SUSD6, NCOA6, IGFBP3, CSTF3, VGLL2, SMURF1, PTPRT, PIM2, YAF2, ASXL1, SUCLG2, RIMS4, MACF1, CPA3, ARMCX2, SLC7A5, ABCB7, PCDHA1, SCUBE1, RRAGD, LRRTM1, DYRK1A, KCNQ1, ZNF548, GPANK1, MAP4K3, BCL2A1, SRSF8, SLC8A3, KCNE1, ULK1, MYH7B, PDLIM1, ZBTB17, SSX2, GJB5, EHD1, ZFP36L1, NMB, TRAF5, ADAMTS14, CSNK1G2, GPR119, IKBKE, LCE3B, PAQR7, CD53, TTLL3, NOTCH4, CTHRC1, PRSS22, NAGS, EPG5, VAV2, BRI3BP, PDLIM5, EDA2R, RGP1, OXT, SPPL2C, RXRB, TSN, ADD3, P3H3, DTX4, GARRE1, FOXG1, YWHAG, C1QTNF8, H3C7, NR1I2, JMJD6, SRSF7, KCNC3, PAXIP1, KRTAP19-4, UBA2, CCL4L1, RAB8B, CLIC5, TAF2, CCR8, EDN2, DES, DSG1, RPL5, ACKR3, WNT5A, VWC2, XAF1, DGKB, FBXL4, UGT1A5, IL13, TTN, PLCB3, AMIGO2, COL4A4, RPP25, IGFBP6, SLC17A4, LMNB1, ZSCAN23, ZNF367, ZNF25, GSK3A, PARVA, GABRB3, OTOG, RAB20, MAP4K1, HIF1A, TDRD6, SYCN, IDH1, FAM9C, RIN1, MARK3, DGKZ, ZNF79, HPS4, GALK2, CLCN7, GORASP1, MORN2, RPL11, NUDT13, CDC42, NLGN1, SYT11, KRT78, VTN, PRKCH, NANOS1, TM9SF4, GNE, RASAL1, ITGBL1, BTBD10, CRH, BNIP3L, AFF4, SLC26A4, BCL9, AKT2, CSNK1A1, SERPINI1, PRPF3, FOXI1, TNFSF14, HSPB8, SLC6A7, ZAN, XAGE3, ERBB4, CDK15, ENOX2, SMAD6, AGGF1, TSC22D1, TRAF2, RUNDC3B, ATP5F1B, HARS2, LEMD2, ABL1, B3GALNT1, MAPK8IP1, H4C13, RPS27, CTSH, BAG6, NDC80, PSG3, SMAD7, PCDHA11, CLDN14, OGFR, HSPA4, IGFBP4, MAP3K3, MRPS35, SLC16A8, ZNF497, HMGCS1, BRD7, LSR, HLTF, TATDN2, ABL2, SULF1, ADCK2, ACVR2B, MOGAT1, MST1R, GCN1, SMS, RGMA, RPH3A, LMTK3, CEP68, PCGF1, TRPC6, ESRRA, LCN2, SERPINA7, AKAP6, DLG4, CRYBA2, HIBADH, SCRIB, HTR1B, GFRA1, ITGB3BP, USP25, TAPBP, KCNH6, CPNE1, IAPP, TAF9, FBXW10B, ARHGAP35, CHCHD5, CYCS, HEXB, PRY, FARP1, IL5, HSPB2, SQSTM1, CUL3, TRIM73, LGALS7, GJA3, GPR160, TUSC3, GRIP1, SV2B, BHLHE40, CBFA2T2, HS2ST1, ADGRG6, WFS1, GBF1, CNN3, C9, INS, TRPC1, NACC1, HSPB7, ITGB1BP2, PSORS1C1, BTN3A2, FAM9A, ZNF443, LILRB3, PDIA3, INHBC, DOK1, EGR2, TCF7L2, SLC35E4, FGD4, DPP10, NEDD4L, CD34, SYNGR4, NAPB, IFNAR2, LILRA5, ANKRD12, ACVRL1, FOXD2, BEX3, CBX1, PHLDB1, APOC4, EXOC4, ICOSLG, MUSK, ALOX5, RTKN2, EFS, ADAP2, HNF4G, GABRP, SBNO1, B4GALT2, PRSS21, GEMIN4, CTNNA2, CSRNP1, POLR2J2, IGF1R, KCNQ2, TTBK2, JAK3, RNF32, KRTAP19-3, FNBP1L, CAV2, INMT, ARL11, FASTK, ACTG2, SCG2, MRPL14, TRIP6, HMGXB4, MYH4, CDH19, BAG2, AIPL1, DUSP1, ELOC, ASB8, TRIP10, STON1, GGTLC2, MDK, ADAMTS18, SERPINI2, CBY2, PSME3IP1, AFG1L, DSG2, SLC39A7, PCBP2, CPXCR1, TRIP12, PNKD, RNF7, TEK, FCGBP, NPR3, GPR152, RINT1, HERC5, FMR1NB, FTSJ1, CXADR, GFRA2, CHRNA2, GSTM5, CDKL1, RBM14, RPL19, PIPOX, OPCML, DPT, USP22, PSMB2, SMAD1, DUSP6, ARPC2, TESK1, ZNF577, MYCT1, DUS4L, ARHGEF16, RAP2A, USP38, PTPRS, BMPR2, TRPC5, IL19, ATOH7, ZC3H3, OR2T1, GSK3B, ENTPD5, KLHDC1, ATP9B, CRYBA4, FKBPL, BLTP2, LRRK1, ATP1B4, AS3MT, SLC29A2, SYT10, ANKRD17, TAC1, RHD, TRAF7, GPBP1L1, TRAM2, MAP3K14, OTOP3, ARHGEF18, KCNT1, NEK8, MAST2, GTF2H1, CELF5, PRSS16, KDM6B, CDC6, MFF, BACH1, MAP2K2, RPS27A, RPL10, RNF38, HSP90AA1, SIX5, MED27, OR52H1, HES4, CHRND, PIP5KL1, TAFA2, OR4B1, THNSL1, HSPA1L, CDC16, CEACAM8, DYRK4, THUMPD1, AP3B2, SLC39A11, GRK7, PKP1, HTR1A, WASF1, TBX10, INPP4A, HECW1, CD84, PCDH1, RPS27L, SLC6A8, DMAP1, POP1, PKD1L2, MARK1, SLC25A4, LTBR, KIF21B, MCC, DEFB119, SHD, KCNC1, GBA1, SLC14A1, TMPRSS11E, FBXO6, FIGNL1, GJB6, LBP, PNMA2, PPP2R3A, RRP8, MAP3K12, OR1F1, AGFG2, COL1A2, HSP90AB1, CTSW, ZBTB2, TSPOAP1, MAPK9, BMP8A, LCE3A, UTS2R, SH3RF3, METAP2, AKAP11, SATB1, MASP1, ANKRD20A1, WWP2, ADH1B, CD200R1, SLC67A1, MFHAS1, HIPK1, ADA2, GK2, HIPK3, PKD1L1, WDR3, NONO, FAIM2, GFRAL, RPA4, USP2, KRT28, IARS1, HHIPL1, HNRNPM, ATM, A2M, IFNK, EVL, CYP26C1, MAPK8IP3, HNRNPUL1, AHCTF1, POMT1, PSMA7, STARD10, ARHGAP6, VAV3, SLC27A1, ITGA4, DDX3Y, GUCA1B, CD2AP, DIAPH3, GIPC2, USP6, CLEC4A, MVP, MKNK1, GPR22, CCDC80, GPR183, HTR2B, GPR50, SPCS1, RBM15, TOMM34, NUDT8, CHD5, SAG, FLT4, IL20, ZNF250, TEC, BANK1, H2BC21, CDH23, ARHGAP8, SERPINA1, MTRF1L, PPFIBP2, NDRG3, UHMK1, GABRE, GKN1, ROBO2, SIK2, TRMT9B, LHX9, NMU, PIGW, TAMALIN, TPM3, UGT2A1, RYR3, PCGF2, PLK3, ELMO1, DUSP5, KNG1, CSNK1D, SEC61B, FOXP1, LAG3, CDH20, SMAD2, ANKRD30A, HMGN3, MARCHF6, TNP2, INSL4, SNRPC, DDX21, RAD51, STK32B, SLC7A1, SLC35G1, MCF2L, FBXL2, SYT4, GPX3, ELAVL3, INSM1, MYLK2, MTX1, ELAVL1, POU2AF1, SPANXC, TMBIM4, LUC7L3, NCSTN, PAN2, HBG1, RER1, RYR1, RNF8, OSTN, DENND1B, POU3F3, GUCY2C, GABRQ, UBE4B, RABL2A, LIF, IFI35, TPH1, BMP3, DMRTA1, FBXO39, EPHX1, TAF1C, CEPT1, CRTC3, GJB7, BIN2, POGLUT1, GREB1, DLG5, IBSP, APOL3, GAP43, CSNK1G3, SLC6A2, WEE1, CMKLR1, USP14, NET1, HPCA, IMP4, KCNC4, SLC39A14, TSPYL5, INSM2, MAP3K10, POPDC3, MPDU1, RPL39, TNPO1, KRR1, CERKL, ANKRD24, YWHAQ, CAMK1D, ADH1A, KCNMA1, TCTA, GPER1, OPA1, FOXF2, OR1E1, C8orf34, TAOK3, SEC22B, RAD1, TREH, NAXE, SH3GL3, HNRNPL, MALT1, CXCL14, DHH, APLP2, ZNF181, GRK5, FBXO7, ZBTB7B, ZBTB32, SLC2A3, TSPAN10, LHFPL3, RHEBL1, CYFIP1, SGPL1, HIVEP2, PAX5, FBXW7, AKAP13, NBPF12, OR2H2, MBL2, ENC1, FOXN2, EID2, KIF1C, RPL38, COX17, OGDH, ICAM5, ILK, ANAPC2, RABL3, PGD, RPL30, CSNK2A2, FAM180A, ECM1, SPAG1, CDH13, CCDC6, BRD2, KLF14, OR2M4, MYO18A, SPATA1, SIGLEC15, PENK, MAP2K3, ACKR5, RBM12, VKORC1L1, NUAK1, CPN2, CTAG1A, IGF2BP2, DNAJB7, MED30, INSL6, ULK2, SLC12A4, OR2J2, USP50, IRAK2, SF3B2, CA2, STAP1, DCK, SLC35G3, CYP2A13, PBX1, LMAN2, DNAJA1, DMPK, H2AC7, SLC6A13, ATG4C, GPR75, TEX14, MUC4, TTC7B, SMOC2, PEA15, PUM2, PIGA, NCAN, DNM1, KIAA1958, MAN1B1, MED7, SKA2, ATP8B1, TNK2, SOX3, ABTB1, IFNA5, BBX, OR2G2, SOX10, TRPM6, FOXH1, LRFN3, PAICS, NLRP5, OR2W1, NUP98, H3C8, CUL1, PDLIM7, PTPN1, LRRC15, ZNF521, HLA-DQA2, HIPK4, KPNB1, ELL2, U2AF1, MS4A10, XRCC5, CRISP2, CDC42EP1, STARD3, FASN, DAZAP2, RPL13A, ADCY3, PCDH7, EPCAM, ASH1L, GPATCH8, PHC3, POLD4, TESPA1, KRTAP21-1, SCMH1, VHL, LIN37, CPS1, STRIP1, RGL3, KAT6A, ZNF7, B3GNT7, SEMA4G, CRYAA, RBMS1, HNRNPH2, LRFN1, PRDM9, OR6A2, HCRTR1, EFNA2, FAM20C, HDAC6, CHRNA10, PHF8, GRIK1, ZNF462, SPRR4, PITPNA, HDAC4, TRNT1, SLC36A3, ZMYND15, OR3A2, TMPRSS9, GPR34, BMPR1B, IQGAP1, PEX12, CTAGE1, GRK2, MAP3K8, MAPKAPK5, ZNF550, ZP4, IL9, ZNF517, GART, PSORS1C2, ZC3H15, COL27A1, PLSCR1, ELP1, CARM1, RPL37A, IGF2BP1, PUF60, DRD4, RAB33A, RPL37, PSCA, HUNK, IRAK3, RPL9, BRD4, RAB30, AVPR1A, LMTK2, SPATS1, STK26, GUCY2D, PHLDA1, CIZ1, CSNK1G1, SCIN, SLC2A9, TRAT1, SLC15A4, DGKG, TTPA, NUP50, MAPK1, L1CAM, SLC37A2, RLBP1, MAPK12, FLT3, TPM1, DNAJC3, USP28, GSTA5, HMGN2, DTWD1, KIT, KIAA0040, KIRREL2, ZBTB10, GPR12, NEK1, RPL23A, OR2C3, ZNF100, SMARCB1, SLC1A1, CUL7, NT5M, SLC13A5, CCT6A, OR4A16, ASIP, PPARD, SLC26A5, FFAR2, ETNK1, HSPA5, CHRNB2, NUCB1, ENTR1, GPR42, LOC400499, JUP, DHRS4, GLRA1, ASCL1, PXMP2, AP4B1, PGAM1, MLC1, FES, CMIP, TTYH3, HHAT, SLC16A11, MCAM, EPOR, RAB21, MSH4, BCAS1, DHRSX, ZNF214, PLXDC1, TULP4, PARP1, NES, MYO3A, AKAP3, RAD50, KCNC2, RAB1B, SEMA7A, SLAIN2, RAPSN, MAPKAPK3, NMUR2, NXF1, CFHR5, WDR5, CDH24, MYLK, ABRAXAS2, SH3PXD2A, ERAL1, FOXA3, DRG1, HBB, SLC25A52, RUNX1T1, MLF1, ITPKC, DTNA, NR6A1, EIF4G2, RPA2, KRT77, IGFBP5, TNFRSF10C, RIPK3, ZNF48, ICA1, PKD2L1, NTSR2, NELFA, PMAIP1, DDX52, CERT1, SCARB2, WIF1, PTGR2, RAB34, MAP3K11, PPP1R9B, ADGRG5, SRMS, REXO1, OPN1SW, NR5A2, PCDHA12, MPP3, ACTR2, GUK1, KRTAP5-11, SERINC2, CXCL17, SELE, HOMEZ, CEBPD, FOXE1, USP4, OR2A5, ACSL1, CHKA, HCLS1, MAF1, HPR, GK, G6PC1, DDX42, MAGEB6, FOXD3, PCNT, VAMP4, FMNL3, IMPDH1, CBFA2T3, ZNF483, XRCC2, CHRM5, SERPINC1, TRAK1, LGALS12, TAF7, COPB2, HIF1AN, PCDH8, PKD2, RAD51C, MRPL23, PCDHB6, ITIH1, XPR1, STRADA, SLC35B2, OR1A1, HAPLN1, GNG4, HNRNPF, WDR20, COL11A1, PRND, BPI, KLRD1, RASGRP4, KRT75, ATPAF2, IVNS1ABP, MAPRE2, CDH5, IGDCC4, CHAF1B, MET, PKDREJ, CYP2B6, NTN3, XAB2, GATAD1, COL5A2, USP31, LIMK1, CNOT9, OVCH1, OR10A4, CDY2A, FN3KRP, LRP8, SLC2A8, HSPA6, COL17A1, MRRF, CDH4, MERTK, IL2, CNPY3, KATNIP, NEK4, CTSK, AURKB, STK39, SERPINA6, PEX3, GLI4, RAG1, IKBKB, USH1C, MAP3K1, HNMT, AP1S2, SLC12A7, CDK5, NUDT21, GET3, STAC2, H2AC16, SCIMP, OSBPL9, RAPGEF5, AKAP1, ZFP1, SLC7A3, CAPS, BCL2L10, MEFV, BMAL2, PGRMC2, ZNF396, ADAP1, SNX6, MINPP1, IL1R1, KLHL27, IGFBP7, MAP2K7, TDRD5, HTR3C, MAP3K7, OPRL1, ZNF395, FLNB, RARG, RAB15, USP15, CUBN, S100A10, NR4A2, CDC42BPG, GUCA1C, LAMA4, GPR17, RAC2, ATG4D, MPL, GRK6, INHBA, EIF2AK1, SCAF8, SF3A1, STARD6, BCAS2, BCL6, ROR1, KRTAP13-4, BCL2L1, TNPO3, CETN3, USP29, TAF4B, MCL1, NME9, KIFAP3, NEIL1, FOXD1, SLC16A5, H2BC13, SEMA4F, PC, TPSAB1, ZMYM5, SPATA19, EFCAB14, NFX1, IL6ST, CDH11, PGBD3, MOS, CMKLR2, FOXA1, LGALS8, HK3, TNFRSF25, HMMR, MS4A2, RNF6, LHFPL2, FAR1, CEACAM4, GAPDHS, CST7, MAP4K2, PANK4, SH2D2A, KDR, NR2F6, BCL2L14, LRPPRC, TESK2, MICAL2, IL6R, TBX1, ITCH, TAF6L, DSC3, KDELR1, CEBPE, AWAT2, ZNF585A, RELCH, IL6, SF3A3, LCE1B, USP39, SDCBP, SNRNP40, COL9A3, MED6, COL18A1, THRB, DGKI, BUB1, MEX3D, RASL11B, TTC1, LRP6, SCML2, PON1, ERG, MINK1, ZNF567, CCR10, FYN, STAR, WDR12, SLC4A5, TIGD3, C2CD5, AKAP4, UBB, MED12, RSPO3, EPHA4, KCNF1, TAAR8, ZNF300, HSPA9, ACTB, SEMA4B, SLC14A2, THRA, CLCA1, INSL5, CPSF6, KIF13B, CUL4A, TCAP, PSME2, JRKL, MORF4L1, H1-2, ABCG5, MAP2K1, MEN1, BCKDK, DUSP2, PRKAR1B, STAG3, SPRY2, NIFK, BRAF, TSGA10, RBM19, ANAPC10, STK11IP, NAGK, BOC, TRAPPC12, MYO1B, WIPF1, SPPL2A, HS3ST1, IKZF2, CDY1B, CDH16, RNF10, AGO4, QPRT, ARHGAP32, OR2L8, CALML6, TIGD7, CELSR3, CLPSL2, MKKS, CCR7, ST7, RECQL4, KDM5B, UCHL3, JPH3, TENM2, CCAR1, FFAR3, PLXNB1, ACTA1, MAZ, XAGE2, AVPR1B, PSMA2, FAR2, ZNF335, RPL27, ZNF236, PEX14, ALK, DYNC1I2, PRSS41, KLK11, STK32A, XDH, U2AF2, EPHA5, HOXC6, AMOT, MCOLN3, STXBP5L, GNPDA1, EIF2AK3, MIPOL1, CDH18, UFL1, SUZ12, MKNK2, CCL4, SGK3, CCT5, ZNF573, ING3, GOLPH3, MAP2K4, HOXC5, ZPBP, OPN3, FCRLA, SH3GL1, ZBED3, NEURL1, COASY, PRPS1L1, TMSB4X, DHX32, MVK, COL10A1, KRTAP19-5, B4GALT3, ANGPT4, HSPA2, MYO3B, PCBP4, HSPA4L, HNRNPA0, STRADB, CENPN, ANXA11, H4C16, IRS2, MITF, DNAJC6, CMC2, DND1, TMEM121B, PHIP, CHAD, OR5P2, SLC27A3, TLR2, GYG1, UCN, WASF3, CRTC1, FBXL12, TMED2, TOPORS, XCL1, MVD, FFAR1, BCAM, CD2, UBE3B, HSD11B1L, COL6A1, MPP2, ZNF14, KLHL32, WTAP, AMHR2, CCL1, USP36, TMBIM1, OS9, SPANXA2, CCN1, CCAR2, RNASEL, UBE2T, POLD3, WDR7, RPL18A, NPFFR2, FOXR1, MFGE8, TMED1, OR2F1, KLK7, LMAN1, S100B, DIDO1, DLG3, NOD2, JCHAIN, FXN, TRAF4, MED4, IL36RN, ZNF574, MKI67, PDK4, TRIM58, NEK2, DNAJB4, PLXNC1, GPR21, PNLIPRP1, ZNF254, GPC6, IGSF3, UGP2, KCNJ3, RAPGEF3, IMMT, SMN2, CCDC47, HEY1, EIF2S2, MSTN, BUB3, ZNHIT1, TRIM67, MBIP, LATS1, NANP, CYP2R1, SRPK1, CANX, MUC13, RALGPS1, KDELR2, SLC46A2, DDB2, PSRC1, CD82, LCE1E, BSCL2, PDZK1, RCOR3, MAK, LGALS1, KCNA6, RBFOX2, C1QA, LCE2C, ABCB1, HSPH1, OR11A1, TMEM63A, TECTB, HPCAL1, RPL32, COPG1, ENG, GLT6D1, CCL14, ESRRB, LCE2A

Column: 1752-0509-4-84-S2.XLS-siRNAs_that_inhibit_pigment-Gene
Genes (1782): HOXB1, SEC22A, CPA2, ZNF605, FZD6, ZNF596, API5, DOCK3, CHD8, CAPN1, EGFL6, LMCD1, SERTAD3, LIPA, CRABP2, LMLN, ACTR5, PDE4A, RNF11, AKAP14, GAS6, STX18, FGF10, NLRP9, ABCC8, RABEPK, ALYREF, LILRB2, KIF23, NFE2L2, RUSC1, ANPEP, SERPINB13, PRKACG, CTPS2, EHHADH, FGD3, SYNE2, REST, ZNF287, MAD2L2, VPS13C, TPCN1, RGMB, SOD1, YIPF5, PCGF6, SH2D1A, PCDHGB7, TPSD1, COG3, PTCD2, CLIC6, EGLN3, THAP10, PLA2G2E, HMGN1, ZNF195, UMPS, TM6SF2, EXOSC5, MOGAT2, PAGE5, GNG2, MMP21, N4BP2L2, LTB4R2, PFDN1, TNR, MYO5C, AGPAT2, BRMS1, EIF4A2, DR1, TFCP2L1, PRMT6, OR2AE1, MYL4, KLHL28, CYFIP2, TDP1, MKLN1, IFIT3, ADI1, BLOC1S5, AKR7A2, MAOA, RFC4, MBD6, BTNL2, ZBTB3, TP53, SLCO1C1, IL27RA, RNF115, NNT, TEX264, CHGA, SLC9A6, RCSD1, IBTK, DDX3X, KIAA1614, NCKIPSD, TAF8, IL38, ADAM22, TRPM2, SHPK, SSBP3, ZNF138, FANCD2, THUMPD3, NDUFS4, KLHL6, SPTBN1, SQLE, ADAMDEC1, HTR3A, OR2T3, KLK13, ILF2, ZC2HC1A, CALM3, MRGPRF, OSR1, S100A1, ZNF140, ZNF266, ADRA1A, ACO1, PLAUR, CPB2, PDLIM3, OR10K1, DDX23, XKRX, ABR, VTI1B, FATE1, RAD21, DMTF1, SPATA22, TK2, STS, KCMF1, HRK, PNMA3, ZNF292, E2F6, RANGRF, DGKQ, ZNF70, HAVCR2, DPF3, SNX9, CSAG1, ARHGEF26, CSH2, SLC35A1, CACNA1B, OR4F15, PAK3, YBX2, TBX22, ZNF544, PLXNA3, TMEM33, RDH13, IRF2BP1, TKT, UNG, UBL4A, RAB3IP, MGAT2, MED31, IER5, FZD4, TPR, FBLN5, MIF4GD, SLC38A3, CPZ, OR4K13, CNNM4, MDC1, ZNF625, CD5, RTN3, AHCY, FIS1, LGSN, CREG1, HINT2, MPV17, H1-6, LDB2, PABPN1, CMYA5, RPL41, PHKB, SRSF2, NLGN2, GMPPB, TM6SF1, AGMAT, KLK8, ATP2A1, PDHB, NAA15, ADCYAP1R1, STX1B, ALDH6A1, PPIL3, BEX1, NAV2, ADAM21, G2E3, SMARCC2, CASR, MT3, POLR3B, TNNC2, SHH, FUBP1, FTHL17, FCRL5, CFAP263, SEC61A1, TYRP1, THOP1, MRPL22, ODC1, PLCD1, C5, ZNF148, DPH5, FICD, NAMPT, JADE1, ADAMTS10, RGS18, FKBP7, CER1, PRDX1, TPST1, RBM6, MRPS28, CHRDL2, VMP1, PKN2, TIMM22, PDXK, CPSF2, PTCH1, MMP17, MUC3B, CDK14, BAZ2B, PHAX, OR10AG1, HAND1, HDAC1, AGTR1, HBG2, HEY2, MYNN, DNAI7, ERRFI1, PHACTR3, IFT81, EIF4A3, TEX11, OR51E2, PODXL2, DEF6, PARP4, ATG12, LAMB2, FPR1, CLTB, ALG10, RPS6KA4, TOR1AIP1, PRELP, SNX24, TAX1BP1, CACNA1S, DYNLT1, NSUN5, ANXA13, ATP7A, PPP2CB, H3C3, EVI2B, GPR135, CAPS2, PCDHB15, RHOD, TPD52L2, TRPM8, ADCK1, AP1G1, CFB, AVPR2, PNPO, UROD, ZNF302, COMMD9, CEND1, TARS1, PDXP, ALDH9A1, SETD2, TM9SF2, TRHR, UBE2B, GRIN3B, RAB14, MYLIP, PDE8B, ETV3, NOVA2, PKIA, TSC22D4, TENM4, CH25H, ADORA2A, DGAT2, GALNT3, IKZF1, CPM, BTNL8, SLC25A13, GRN, MAPK14, SEL1L, CSRP3, MYO9B, SFRP5, DNAJC27, OR13G1, AMBN, FAM216A, PDGFRL, ZSCAN31, ATP4B, CCDC54, GSPT2, RDX, SNX4, VGLL1, TXNDC17, CHI3L2, PAMR1, PCDHGA6, SLC39A3, EIF2B4, CRAT, TFPT, SERP1, TAB2, RIOK1, CTDSP1, RGPD8, MRPS10, WDFY3, C2, ZNF471, CAB39L, MRE11, INPP5F, GRK3, SLC35E1, TLL1, HNRNPR, DKK4, AGTR2, VPS52, RXFP3, COL8A1, P2RY14, HDAC9, AKR1B1, NFATC1, SMPD1, MCM5, NDFIP1, SLC4A11, NPR2, ZNF484, CYP2J2, ARL4C, NCKAP5L, ABCD3, METTL25B, P2RY1, UGCG, HIKESHI, NKAP, ADH6, COPE, MRPS17, RB1CC1, EN1, SNX15, TIMM44, DOCK4, MPHOSPH6, SH3TC1, REV3L, HMGB3, MDFI, LRRC1, IP6K2, PIGN, PIK3C2B, NLRP13, SUMF2, GCG, SH3RF2, HRH2, SRM, NSMAF, NDUFAF1, PDLIM2, RIT2, PCCA, CLPP, LRRC8B, CYTH1, PRMT5, BIRC6, PTH2R, PCDH10, CTDSPL, PRSS50, HLA-DRB3, AMACR, RAB4A, PATZ1, MAGED4, MBNL2, ABI3, RASD2, HSD17B14, TAS2R3, EIF3L, TFAP2C, ZBTB20, DLL3, BEST4, APLNR, PSMB10, CASP4, HOXA7, SLC3A1, RBBP4, FIP1L1, AKR7L, C8A, SH3GLB2, H4C14, RBMXL2, F13A1, MIPEP, RB1, NUDT4, NT5E, HNF1B, RTCB, NETO1, SMARCAL1, TXNRD2, HYCC1, OBP2B, UFD1, TBR1, NPFFR1, CRCT1, KAZALD1, VENTX, ATL2, SERF2, ELOVL7, ANKRD11, TGFA, CASP1, TIMM8A, NRN1L, PIK3C3, SLC6A4, MAMDC2, CASP5, MTERF3, PPP2R3B, ADAMTS5, ACAA2, TRIM43, FABP3, ADGRF3, AKAP12, PHF20L1, ALDH1B1, RHOF, ZBTB33, GSE1, KRTAP4-4, SARS2, DHDH, TSG101, PGM3, PCDH9, HES1, GPRC6A, ALG12, CYP3A4, FKBP2, CPLX2, NETO2, BDH1, ARL4A, DEDD, HNRNPA1, UBASH3A, CPA6, MBD5, RAB5C, PTK6, ROR2, CCDC191, ADRB1, POLH, LPAR5, SMCO4, KLHL5, ZNF454, ARRDC3, NRP1, SPG21, SERPINE1, ADORA1, ATP6AP2, PFKFB3, ZFYVE1, MPHOSPH9, KRT12, NPM3, LPAR2, ARV1, ALDH3B1, ACAA1, ZNF174, SAGE1, CHRNG, GPT2, KCNMB4, CARF, TARBP1, NFAT5, CREB3L1, ECI2, SSR3, GBX2, ZBTB14, ZNF141, PACSIN2, SUGP1, MLX, COMMD2, SOD2, TTC13, KRTAP4-5, ETNPPL, NME2, AMBP, POLA2, SETD7, EPB41L4B, CLEC5A, ALDOA, AAMP, CUZD1, STAM, BABAM1, HPS6, INSIG2, TMA7, WARS1, P4HB, FBXO28, GNAI2, SDK2, SPINK14, TBCB, FNBP4, ALG8, MTMR9, MTAP, OAT, CCR9, ACSBG1, BOLA1, ZCCHC10, ENO2, CRB2, PNPLA4, APCS, PLAAT1, TOP3B, ZG16, KLHL41, SND1, MRPS25, IFITM2, SPAG5, FECH, EFHC1, FRMD1, SARDH, ACCS, CYGB, DMWD, PHF1, VARS2, NWD2, CELA2A, ZNF24, CHPF, CDK11B, GFOD1, SMC6, SUSD2, FAIM, ADPRS, ERCC5, IRX5, ZNF415, RUVBL2, GPKOW, FSTL1, PREP, TEKT2, TARBP2, RPRD1A, HDGFL3, NECAB2, PRAC1, MLN, PAPPA2, PIK3CB, CASP7, GMCL2, LAMTOR5, SIRT2, SHCBP1, TEF, ZDHHC4, CENPC, KLHL11, MS4A8, SPSB3, PTBP3, C3, GRB2, ATP6V1E1, FAM3B, MYOZ2, WFDC8, MGST1, GPAM, CPA4, PHKG2, RBM15B, GHITM, CXCL10, UGT1A10, TEP1, DEFB123, PPP3R2, RNPEP, KRT13, CHMP1B, RBM17, HSD3B1, PSMB4, GTF2F1, IQCB1, RNF20, RHOBTB3, BAZ1A, ST6GALNAC5, STX2, OR1L3, OCA2, CDC25C, GZMM, PTAFR, ZNF263, PPHLN1, TFF1, PHLDB2, KCNIP1, EPN1, CBX4, NEK6, RBMX, P2RY13, GPM6A, NIP7, BRS3, ZFP62, PEX26, DYNC2I2, NCOA4, ASIC3, CACNB4, EIF3A, OR2Y1, EXOSC10, SUOX, PRR12, PCDHGA7, FGF23, SULT1A3, ALDH1A3, HNRNPA2B1, HPS1, GTPBP8, PPP1R14D, EXOSC1, NDUFS2, KLC4, AMPD1, TBPL1, POLL, PRPF19, THYN1, ADAM10, CTDP1, MTHFD1L, SEC63, NUDT5, SAT2, OR51B5, OR6K2, CDC40, MT1A, ACTR6, GAR1, ALDOB, IRAG1, FAM135A, KHDRBS1, EYA2, AKR1D1, AP3M1, GNAI3, DDI1, ZCCHC14, EXOC6B, COL4A3, ZNF253, CPB1, ABHD11, ZNF75D, S1PR3, TNK1, DGKE, MAGED1, ME2, HDGF, ST6GAL1, ZFHX4, SLC5A5, KIFBP, RNF146, ROS1, EDNRB, TRIM55, ISL1, IFT172, AKT1, UPP1, PDE7A, PKN1, SOCS7, MAGEB2, LSS, SLC22A17, ZNF442, NAIP, PDE4D, GGNBP2, ROBO4, SERPINB7, PASK, WDTC1, LPCAT3, CLNS1A, SUN2, SFPQ, ZNF491, PHF7, S1PR5, PKP3, SULT1E1, PGAP3, BMP1, HOXA4, OR4K1, PCDHB4, HPS3, HASPIN, TP53INP1, LYPLAL1, BHLHE41, UNC5D, DBN1, MYOD1, FHIP2A, ARMCX1, JPH2, CHD2, MTCH1, PIGH, RPL13, QDPR, SNX14, LRIT1, DKK3, FBLN1, RNF40, PALM2AKAP2, GCSAM, APOBEC3A, DHX57, UQCRH, TBL1XR1, ALDH3A1, NUP54, MDH2, EXOSC3, SLC39A9, HBD, PDE4B, ZIC4, DIAPH1, PLXNB2, C4B, SGCE, FAM89B, SOX7, RND2, GRTP1, UEVLD, FOXS1, SLC22A5, RGL2, GRIA1, ZNF394, MSR1, QTMAN, MAN2B1, RNF17, MAPK8, UCN3, KIR3DL3, DBR1, CDYL2, KLK3, FAAH, TBC1D7, ZNF502, GPSM1, NENF, BCAS3, CBR3, GMPPA, MEOX1, ARHGAP24, GTPBP4, FANCF, SERINC3, MYH6, NTRK1, SELENOF, FZD9, ZNF429, CDC25A, ISYNA1, ARSA, CRYGS, MPO, RPL36A, ARL2BP, TMX2, ACR, LRRN3, GPX2, AFAP1L2, SDHB, P2RY2, CATSPER1, PFDN5, EHMT2, OMA1, EHMT1, FAT2, CD302, STEAP4, H1-4, PPP1R1A, SNX11, SIRT7, PCDHGA10, SLC25A39, OR6K3, ZNF106, METAP1, NBEAL1, EP300, TLK2, KHDRBS3, HSPB3, EEF1A1, KIF3C, ZNF350, RPS6KA1, PLEKHF2, SCARB1, SFTPD, TP53I11, UBE2G2, TBXAS1, NAB1, LPAR3, AMY1A, EIF2B5, ADORA2B, RBM23, NME3, ST6GALNAC6, ZCWPW1, CTH, CLMN, SEMG1, PAPOLB, CLMP, PPP2R1B, IL13RA1, RPS6KA3, UAP1L1, SRPX, SLC39A1, GTF2I, SLC27A2, SLA, PSAT1, COMMD10, WDR91, PPFIA4, DYNC1H1, SLC30A6, TNS1, CCNG1, XPO6, MORF4L2, PDZRN4, PTGDR, PEX5L, MTMR4, PPP1R14A, AK7, CARHSP1, ZDHHC16, TYR, TCF7, ISCA1, PLCG2, KRTAP4-7, PXMP4, PRH1, ZNF224, KAT5, RTN4, CDC14B, SLU7, EPB42, RAD54L, AP3S2, INHBE, TRIM16, MAGOH, MRM2, DNAL4, OR1J2, GNL2, PGGT1B, SH3BP1, SFXN1, SAP130, TMSB10, GGA1, HLA-DPA1, PAK1IP1, NFU1, FBXO21, PSME3, VTCN1, OR11G2, GPI, DGCR2, ZFP36, DCHS2, PLXNB3, MECR, DONSON, SEC61A2, AGO2, CCS, SERPINB2, NFATC3, PARD3B, PKD2L2, AIRE, UGT2B28, TBX18, SRD5A1, OPLAH, ITPK1, ZFP91, HK1, LXN, NKX2-2, SRSF6, NFIB, ARHGAP5, TSPAN7, SLC35G5, FOXN3, OR10H2, KCNJ5, HSD3B2, AJUBA, OR5AK2, MLLT3, MMS19, AFM, PPFIA2, PLA2G15, AIFM1, IER3, H2AC8, FBN1, TSHB, ZNF614, CPA1, SSRP1, DDIT3, POP4, TTF2, CPT1A, LTBP1, DHX29, ZNF135, TANK, ADCY7, HSPBP1, SLC35H1, PDE2A, MRPS33, ERAP1, PCDHGA8, HOXB2, TVP23B, P2RY10, ATP8B4, NBPF14, TTC14, PPP1R12B, EFHD1, DYNC1LI1, CASP3, PCDHGA1, PAIP1, EEA1, GOLGA7, FABP1, DHDDS, ARID4A, PRPS1, VIPR1, TERF1, CDX2, P2RX5, DNMT1, DLX5, NOLC1, VBP1, PPM1G, METTL9, FGFR1OP2, ATP5MG, SNX27, DNAJC10, PNMA1, BEND3, GALNT14, RPS6KA2, GPATCH2, RP2, ERO1A, HPD, E2F5, LSM5, SLC6A15, DIRAS3, GRK1, MYO16, MPZL1, SLC43A3, TNFAIP1, CYP2E1, GDF1, ARHGEF7, DHRS9, MYH3, MMP27, TMED7, GATB, MFRP, TOMM7, GABBR1, NME1, TRPC3, ZDHHC9, ADPRH, RBFOX1, ZNF408, TSHR, RBL2, MSMO1, OSGIN1, ARMC10, ROM1, SFRP4, LCT, SLC25A5, FAT4, GALNT11, CWC15, APOC2, SNF8, APOBEC3C, WWOX, THAP9, ZNF227, TPTE2, DDX53, SIGLEC9, NDN, NUDT12, MRPL19, CASP10, GHRL, CA12, SELENOV, SPTBN2, HTR1F, ZCCHC17, SOX17, SLCO1A2, RASSF5, MOCS1, NDRG1, KIF5A, UBIAD1, CMTM7, MAP4K5, F2RL3, KRT6C, MBTPS2, AMELY, HIP1, PLGLB1, TH, PHF19, ZFP36L2, CILK1, GRIP2, NHERF1, ADGRE1, VKORC1, PLCH2, TBCA, TMEM208, DNASE2B, SLC11A1, DDX20, SANBR, MYOM1, ADAM30, KLF12, CARD10, NSMCE3, FBXL8, SERPINB12, SLC25A19, CAMP, PPP1CC, HRC, PODN, TOPBP1, ADRA2C, ZMYM1, PRG2, KMT5A, SH3BGR, LRIG1, ALDH2, CDON, EMILIN3, MYL11, TENT4A, DDX50, ITFG1, NUMBL, CA14, TREML2, FXYD7, STRN4, SLC39A10, AGFG1, RHBDL2, RUNX3, HSPB1, FAM8A1, CAPN3, VIP, BACE1, KRT6A, KHDRBS2, MSRA, SLC30A3, TTC5, GJA1, ADRA1B, KRTAP4-2, PPP1R15B, GTF2F2, ADAM23, ADPGK, KCNE2, RGS2, DDAH2, CREB1, CLDN18, RTEL1, LRP2BP, KCNA10, SCHIP1, PIP5K1B, OBP2A, EDC4, NFATC2, PDC, MTPAP, C1GALT1C1, TNFAIP2, GPS2, GPR84, PDS5B, SIGLEC7, PLA2G7, LAMC2, PADI1, DLX2, PIP4K2A, P2RY8, PRKDC, TXNL1, KCNH4, SLC22A12, G6PC3, KCTD5, NAGLU, SLC4A10, RS1, PITPNM2, NSUN6, CKAP2, LNPK, MYOC, CCNL2, SLC16A1, ARHGEF11, TCF4, MAT2A, CALY, ACBD3, STX1A, SLC12A1, RIPPLY3, ZNF586, SCYL3, DHRS7, PURG, OR4A15, DDX6, COQ6, KLK4, FBXL19, UBA3, DBP, RXYLT1, PTK2B, ZMYND10, BCO2, MAP1LC3B, SCARF1, TEAD4, ATP5PF, GMEB2, MRPL51, SLITRK3, ACSL6, NLK, LRAT, OAS2, KLF7, PAK5, TNS3, PTOV1, DDIT4L, DNAAF11, KRT16, JAM3, GSTT4, TOP2B, POLG, GH2, GRK5, BLTP1, SLC39A4, EIF4B, OR10G3, NFKB2, RASL10A, CCDC9, MAL, ACP1, PMVK, PRPF40B, CBX3, TBC1D12, EGR4, TARDBP, RPS26, TERT, AUP1, NPFF, CDK2, LIN7C, CHRM2, NMRK2, GDPD2, SGSH, SLC3A2, NT5C3A, SYK, NXPH1, MAGEC3, RBKS, IRF6, ZNF382, NUP214, BKGD, DNER, CLPTM1L, PEDS1-UBE2V1, NADSYN1, ZKSCAN5, GAB2, TOLLIP, CD38, HPRT1, MDFIC, SPAG6, ACACA, PLCD3, UBE2I, EGR3, UBE2J2, ADAM2, MCCC2, TRIM17, MSMB, OR2B3, RIN3, RHOQ, VSNL1, ACBD4, SHTN1, NUBP1, SDSL, ETAA1, NOD1, ALDH1A2, CDC25B, ADAMTS1, DIMT1, PKIG, SIL1, SETMAR, KCNN1, ARCN1, MTFP1, PCDHA7, NOAZFP, BCO1, DROSHA, UBTD1, RAN, PLD3, SMN1, PCDHGC4, BRIP1, PLA2G3, CD9, GPLD1, OTOF, DAG1, COL21A1, PDK1, HSF2BP, CCT8, FKBP3, FAF1, FLRT1, PDCL, CCNE1, GRK4, CDT1, OR5H14, TCEA2, CIC, KIRREL3, SLC17A5, CST5, PRAM1, PCDH18, SHROOM2, PUS3, RC3H2, GPR108, ANKRD16, CARD11, PORCN, HS6ST2, ATP10D, DLX6, PPP1R15A, WSB1, GATA2, EIF3J, PGBD5, NIPSNAP3B, CETP, TMC7, OTX1, CNPY2, NEK9, RBM25, OR51B2, GRM7, LYL1, PRUNE1, CTAGE4, TSPAN17, RPP30, PRH2, RAB3A, RPS3A, VNN2, TYROBP, ZNF337, MCTS1, GOLIM4, TRA2A, CHST11, NUDT1, ZNF37A, RGS20, MCM3, FTH1, BMP8B, IDI1, KIAA1586, CNGB1, CXCL12, HAP1, SEMA6A, ZNF584, CLEC3B, OTOP2, APBB2, NPTXR, MAN1A2, NCKAP1L, SFRP1, CCSER2, TPSG1, PHF6, SPAST, DNAJA2, CHST3, TACR2, RUNX2, CCL25, IFT54, DRAP1, COQ4, SMARCA4, LIN9, PDK2, BTBD6, TSPAN9, TEX12, RPS25, AKR7A3, RFNG, LIPC, OGA, DNAJB6, RPLP2, GRHL1, UBE2E3, MRPS21, HEMGN, PLLP, MTHFD2L, ST14, PPP1R14C, KRTAP1-1, CDC42EP3, LAMA2, PARP11, SSBP2, DDX41, ADSS2, CPO, GTPBP2, CELF1, CDR2, MFAP2, TCL1A, CA9, ARID3A, PCLAF, SERPINB1, AQP7, SIGLECL1, BDKRB2, SRPX2, ERMP1, SUDS3, CYB561D1, NDRG2, MYOT, GBP3, ABTB2, PRPF40A, OPRM1, GJA10, PCDHB8, YTHDF2, HSPA1A, SETDB2, OR6M1, IRS1, TTC29, RNH1, EHD4, GOSR1, GZF1, MICAL3, ATIC, ZNF233, SNX12, PABPC3, ATP10A, COQ7, SRPK2, UNC93A, CREB3L3, RFX2, TCN2, MED22, SBF2, CCL23, KCNJ16, TIGD6, SORBS1, WIZ, URB2, RAB5A, HCAR3, STMN1, H6PD, CAT, UTY, UBXN10, CFLAR, SF1, UCN2, KRT15, CIAO2B, POLA1, MRPL24, KBTBD8, RND1, GTF2H2, ADRB2, ALG9, TGM1, MEIS3, SLIT1, ALDH1A1, POP5, MRPL18, GAL3ST3, COX15, KLF5, FUBP3, WAC, SRSF3, CYP2D7, NOMO3, NRP2, MEST, SENP1, EZH1, FAM168A, TRIM35, ARSB, F13B, HOOK1, FRAS1, GIMAP5, KRTAP10-10, ADGRA1, MOAP1, FXYD5, STRBP, KANK1, CEP126, NID1, PRDX2, B3GAT1, TUBA4A, HMCES, PTGER3, DDX10, RAMP1, B9D1, DIO2, PDE10A, CDCA5, GLS2, ST6GALNAC2, PDE8A, MKRN2, LZTFL1, SLK, CAPN9, SMPDL3B, C1RL, DPP7, PLA2G1B, PACSIN1, TEX13A, TSPAN15, GLI2, NRG3, RDM1, MAGEA11, UBE2E1, CREBZF, SYNJ1, RET, CDCA8, TCF19, CD52, RCC2, HAO1, ELF2, WNT16, GNA11, H2AC21, NDUFA12, CRELD1, RPP38, BCHE, RBM27, NRXN3, ZNF506, FRG2, SZT2, UBE2R2, CPA5, RTL3, FKBP1C, ZNF324, ASTE1, CTBP1, PLCZ1, RGR, PPIG, PBX2, LILRB1, ARRDC1, TM9SF1, BMF, APOBEC3F, NDUFS7, GRP, MTCP1, KLHL8, UGT8, ACP5, RUVBL1, MRPL50, TOP1MT, ITFG2, ARFGEF3, RNF19A, NSMF, ORC3, NRXN2, NDST4, KRT14, SLC25A12, PGLYRP3, TMC5, EIF5A, RTTN, PLA2G2D, SNAI1, PLA2G6, NDUFV2, ASB3, TINF2, LYZ, ARF1, MPHOSPH8, SLC38A2, KBTBD7, KRTAP4-11, PPP1R1B, MS4A14, KCTD3, LSM3, KCNJ9, TGIF2, TAS2R40, AGXT, SPTLC1, CEBPB, EDNRA, TAL1, ZBTB22, PCDHGA9, MDH1, DCAF12, MOB3B, CYP1A1, KLKB1, SDAD1, HES7, TLX1, DNMT3L

Column: 1752-0509-4-84.nxml--Symbol
Caption: genes in the EDNRB network that impact pigment production. Based on functional annotation (Table **1**)  Annotation of genes identified in EDNRB networkEDNRBGNA11EDN3PLCD1TAOK1PTK2BAGTR1RING1FHOD1DPYSL2
Genes (10): FHOD1, RING1, PTK2B, EDN3, EDNRB, TAOK1, DPYSL2, PLCD1, GNA11, AGTR1
